Paper: PMC11905198
Source: Rummagene, which extracts columns of genes from supplementary tables. Genes are given as human symbols even where the study used another organism, and not in the table's order.

Column: Supplementary_Data.pdf-0-Targets_of_action
Genes (46): ABCC1 MMP13 CES1 ESR2 MAOB ACHE KLK1 TERT PLA2G1B SHBG KLK2 HSD17B1 PIM1 KDR GRM5 CA1 TOP1 MMP12 CA12 IGF1R ADORA1 PPARG PLA2G10 ADORA3 GSK3B CA5A SRC PLA2G5 PIM2 MET CHRNA7 CBR1 ABCG2 PTGS1 CYP1B1 CA3 CA4 CA2 POLB CA6 CYP19A1 TAS2R31 ABCB1 ESR1 AKR1C3 CA7

Column: Supplementary_Data.pdf-1-PIM3
Genes (48): PGD MMP14 FABP4 SERPINE1 CLK1 STAT1 ERN1 CA13 SQLE KCNH2 AKR1B1 HSD17B2 TDP1 PPARA KCNMA1 ADCY5 NAT1 BACE1 ODC1 BCL2 CA9 DYRK1A FUT7 GUSB CHEK1 RXRA PARP1 MMP9 MMP2 TNKS2 DNMT1 FUT4 MMP3 CES2 PPARD TNKS MAOA EDNRA DYRK1B SGK1 RPS6KA5 MYLK APP GRM2 FASN PDGFRB ST3GAL3 FFAR1

Column: Supplementary_Data.pdf-2-AKR1A1
Genes (12): APEX1 GRK6 CD38 CFTR PIK3CG KDM4E TOP2A PLG AMY1A INSR PFKFB3 MAPT
